Gene lists read by software from the paper's tables and supplementary files (Rummagene). Names were converted to human gene symbols, whatever the organism studied; row order is not kept.

Genes (7): BRAF KRAS NF1 PTPN11 RAF1 SHOC2 XYLT2
Column: or-30-02-0553.nxml--Mutated_gene
Caption: mutational spectrum of our series of NS, NS/MPD and JMML patients is shown in **Table I**  Mutational spectrum, WBC, PLT and monocyte counts, CD34+ absolute count and apoptotic rate, CFU-GM from peripheral blood in a series of NS, NS/MPD and JMML patientsPTPN11SOSRAF1n.d.KRASBRAFSHOC2NF1n.m.

Paper: PMC3776720
